Gene lists read by software from the paper's tables and supplementary files (Rummagene). Names were converted to human gene symbols, whatever the organism studied; row order is not kept.

Genes (8): SOD1, PEX7, SLC25A17, ACOX1, CAT, ACAA1, SOD2, HACL1
Column: Table10.XLSX-Supplementary_Table_10-Unnamed_2
Caption: Click here for additional data file

Paper: PMC8637539
